Paper: PMC10979288
Source: Rummagene, which extracts columns of genes from supplementary tables. Genes are given as human symbols even where the study used another organism, and not in the table's order.

Column: main.nxml-Table_1-Ligands
Genes (15): GDF10 BMP2 BMP7 BMP6 BMP4 BMP8B GDF1 GDF3 GDF9 BMP10 GDF11 BMP3 BMP15 AMH BMP5
